Paper: PMC10289407
Gene lists read by software from the paper's tables and supplementary files (Rummagene). Names were converted to human gene symbols, whatever the organism studied; row order is not kept.

Column: Table_1.xlsx-PAHS-012Z-GENE_ID
Caption: performed to evaluate the expression of a subset of anti-apoptotic and apoptotic genes ( **Supplementary Table 1**)  Click here for additional data file
Genes (84): CASP14, BIRC3, FAS, BAX, CASP2, CASP6, BCL10, CIDEB, CD40, BAD, DAPK1, CASP3, TNFRSF9, NOD1, PYCARD, CRADD, BRAF, TP53BP2, NAIP, BCL2L11, BID, BIK, TNFSF10, MCL1, TNFRSF11B, TP73, LTA, TNFRSF1B, BFAR, LTBR, TRADD, DFFA, BNIP3L, APAF1, ABL1, XIAP, TNFRSF25, CYCS, BIRC5, CASP9, CIDEA, BAK1, CASP1, FADD, BCL2L2, NOL3, BCL2, AKT1, BIRC2, BCL2L10, FASLG, CASP8, TNFRSF1A, NFKB1, TNFSF8, CASP5, GADD45A, BAG3, BCL2A1, TNF, TRAF3, CD40LG, TNFRSF10A, IGF1R, CFLAR, DIABLO, IL10, TP53, CD70, BIRC6, HRK, CASP10, RIPK2, BNIP2, BCL2L1, CASP7, AIFM1, CASP4, TNFRSF21, BNIP3, TRAF2, CD27, BAG1, TNFRSF10B
